Paper: PMC6130818
Gene lists read by software from the paper's tables and supplementary files (Rummagene). Names were converted to human gene symbols, whatever the organism studied; row order is not kept.

Column: NIHMS78219-supplement-3.xlsx-mutated_cases-gene
Caption: shown (the list of all significant genes is provided in Supplementary Tables 7 and **8**)
Genes (283): ABCB1, ABCB4, ABL1, ABRAXAS1, ACO1, ACTB, ACVR1, ACVR1B, ADAM10, ADCY1, AFDN, AHCTF1, AHR, ALK, ANK3, APAF1, APC, AQR, ARFGAP3, ARFGEF1, ARFGEF2, ARHGAP35, ARID1A, ARID1B, ARID2, ARID4B, ASH1L, ASPM, ATF1, ATIC, ATM, ATP1A1, ATR, AXIN1, AXIN2, BARD1, BAX, BAZ2B, BCL11A, BLM, BMAL1, BRAF, BRCA1, BRD2, BUB1B, CAD, CAPN7, CARD11, CARM1, CASP1, CAT, CBLC, CCAR1, CCT5, CDC27, CDC73, CDH1, CDK12, CDK6, CDKN2C, CEP290, CHD1L, CHD3, CHD4, CHD8, CHD9, CHEK2, CIC, CLASP2, COPS4, CRBN, CREBBP, CRNKL1, CSNK2A1, CTNNB1, CTNND1, CTTN, CUL1, CUL2, CUL3, CUX1, DAXX, DCC, DDB1, DDB2, DHX9, DLG1, DNM2, DNMT3A, EEF1A1, EFTUD2, EIF2AK3, EIF4G3, ELF1, EP300, EPAS1, EPHA1, EPHA2, EPHA4, EPHB2, ERBB4, ERBIN, ERCC5, ERCC6, ETNK1, ETV6, FANCA, FANCE, FBXW7, FGFR3, FGFR4, FIP1L1, FLCN, FLT3, FOXA1, FOXA2, FXR1, GNA11, GNAS, GOLGA5, GPS2, H3C11, H3C2, H3C7, HDAC3, HGF, HIC2, HLA-A, HSP90AA1, HSP90AB1, IDH2, IGF2R, IKBKB, IKZF1, ING1, ING2, INHBA, INPP4A, INPP4B, INPPL1, IRF2, IRF6, IRF7, IRF8, IRS2, ITSN1, JAK2, JAK3, KAT6B, KCNJ5, KDR, KIT, KMT2C, KRAS, LDHA, LNPEP, LRP6, LRPPRC, LZTS1, MACF1, MAGI2, MAP2K4, MAP3K1, MAP3K11, MAP3K4, MAP4K1, MAP4K3, MARK2, MAT2A, MCC, MED17, MED23, MEF2C, MFNG, MITF, MLH1, MMP2, MRE11, MRTFA, MSH3, MSR1, MUTYH, MYH10, MYH11, MYH9, NAP1L1, NBN, NCF2, NCKAP1, NEDD4L, NF1, NF2, NFATC4, NOTCH1, NOTCH2, NPM1, NR4A2, NRAS, NUP93, NUP98, PALB2, PBRM1, PDGFRA, PGR, PHOX2B, PIK3C2B, PIK3CA, PIK3CB, PIK3R1, PIK3R2, PLCG1, PLCG2, PLXNB2, PMS2, POT1, PPP2R1A, PRKCZ, PTEN, PTGS1, PTPN12, PTPRB, PTPRF, RAD21, RAD23B, RAD54B, RASA1, RASA2, RASGRP1, RB1, RGS3, RHOA, RHOT1, RNF43, ROS1, RPL22, RTN4, SCAI, SDHA, SDHAF2, SF3B1, SF3B3, SH2B3, SHMT1, SIN3A, SMAD3, SMARCA4, SOS1, SPEN, SPOP, SRGAP3, STAG1, STARD13, STAT3, STAT5B, STAT6, STIP1, SUFU, SYNCRIP, TAOK1, TBL1XR1, TBX3, TCF12, TCF7L2, TFDP1, TJP1, TJP2, TNPO1, TNPO2, TP53, TRAF7, TRIO, TRRAP, TSC1, UBR5, VIM, WASF3, WT1, XRN1, YBX1, YBX3, ZFHX3, ZFP36L2, ZNF638

Column: NIHMS78219-supplement-4.xlsx-del_amp_cases-gene
Caption: least one driver mutation was used for mutated pathway enrichment analysis. We focused on 76**5**
Genes (49): AKT2, APC, AR, AURKA, BCL2, BRCA2, CCND1, CCND2, CCND3, CCNE1, CD274, CDK2, CDK4, CDK6, CDKN2A, CDKN2B, EGFR, EPHA2, EPHA3, ERBB2, ESR1, FGF3, FGF4, FGFR1, FGFR2, FRS2, JAK2, JUN, MAP2K4, MDM2, MDM4, MET, MITF, MYC, MYCL, MYCN, NF1, NF2, NKX2-1, PAK1, PDPK1, PTEN, RB1, REL, RICTOR, SMAD4, SOX2, SYK, TERT

Column: NIHMS78219-supplement-5.xlsx-ST8_mut_pathways_count-Gene
Caption: were considered bona fide driver mutations if CGI predicted them as TIER1 or TIER2 (**Supplementary Tables 4**)
Genes (90): AKT2, APC, ATF1, ATM, ATR, AXIN1, AXIN2, BARD1, BCL2, BLM, BRCA1, BRCA2, CCND1, CCND2, CCND3, CCNE1, CDC27, CDC73, CDK2, CDK4, CDK6, CDKN2A, CDKN2B, CDKN2C, CHD8, CREBBP, CSNK2A1, CTNNB1, CUL1, CUL3, DHX9, EGFR, EP300, ERBB2, ERBB4, FGF3, FGF4, FGFR1, FGFR2, FGFR3, FGFR4, FRS2, H3C11, H3C2, H3C7, HGF, HSP90AA1, IKBKB, IRF7, IRS2, JAK2, JAK3, JUN, KIT, KRAS, LRP6, MAP2K4, MDM2, MDM4, MEF2C, MET, MMP2, MYC, NBN, NF1, NRAS, PALB2, PDGFRA, PDPK1, PIK3CA, PIK3CB, PIK3R1, PIK3R2, POT1, PPP2R1A, RASA1, RASA2, RB1, RHOA, RICTOR, RNF43, SMARCA4, SOX2, STAT3, STAT6, TCF7L2, TERT, TFDP1, TRRAP, VIM
